Paper: PMC4262392
Source: Rummagene, which extracts columns of genes from supplementary tables. Genes are given as human symbols even where the study used another organism, and not in the table's order.

Column: pone.0114384.s001.docx-0-Gene_symbol
Caption: genes in the EE-treated group. The lists of differentially expressed genes are provided in **Tables S1**  List of differentially regulated gene associated with p<0.001. (DOCX)  Click here for additional data file
Genes (115): ACYP1, AHNAK, ARK2N, ASMT, ATP6V0A4, ATP8A1, B4GALT2, BCL9, BLM, C1QBP, CASS4, CASTOR1, CCDC27, CCDC28B, CCDC9B, CCNJL, CCSAP, CDC6, CDKAL1, CFAP45, COMT, CRIP3, CSDC2, CSPG4, CTNNAL1, DCDC2B, DDX18, DDX60L, DNAJC9, EGFLAM, ENAH, ERCC6, FBXL14, FCER2, GATB, GFM2, GFPT1, GJA5, GLIPR1, GNL1, GRK6, HAVCR1, HEATR6, HELLS, HOXD3, HUS1, ING3, INTS7, KCNG4, KIAA1671, LRP3, LRRC75A, LYPLA2, MAPK3, MARCHF9, MARCKSL1, MCFD2, MCM10, MCM8, MOB1A, MPZL1, MRPS7, NEDD1, NPDC1, NRP2, OSBPL10, OXT, PACC1, PCBP4, PCNX2, PCYT1A, PDE6H, PEA15, PITRM1, PPP4C, PRCP, PRDM16, PSMC3IP, PTCD3, RAD51B, RAVER1, RECQL5, RGS22, RPL3L, SERPINI1, SFPQ, SGK1, SGO2, SKA3, SLAIN2, SMAD6, SMC2, SNX13, SOX6, SQLE, TAGLN2, TAPBPL, TESC, TMEM179B, TOPBP1, TPGS1, TPM1, TPX2, TRAPPC5, TRIM47, TSPAN32, TSPO, TST, UCP2, UIMC1, VLDLR, ZC3H13, ZFP36L2, ZFP57, ZNF771

Column: pone.0114384.s002.docx-0-Gene_symbol
Caption: EE-treated group. The lists of differentially expressed genes are provided in Tables S1 and **S2**  List of differentially regulated gene associated with p<0.005. (DOCX)  Click here for additional data file
Genes (393): A1BG, ABRAXAS2, ABTB2, ACTA2, ACVR1B, ACYP1, ADPRH, AFG1L, AHNAK, AKAP9, AKNA, AKT1, ALDOC, ANKRD29, APH1B, ARHGAP24, ARK2N, ARL2, ASMT, ASPM, ATP1A3, ATP6V0A4, ATP6V1G2, ATP8A1, B3GALT5, B4GALT2, BACE2, BAK1, BCL9, BHLHE41, BLM, BLTP1, BMP2, C1QBP, C1QTNF2, CA10, CACNB3, CALY, CAMSAP3, CASS4, CASTOR1, CBLN4, CCDC27, CCDC28B, CCDC57, CCDC78, CCDC9B, CCL14, CCND3, CCNJL, CCR10, CCR8, CCSAP, CD6, CD7, CDC6, CDKAL1, CDKN2B, CENPB, CENPE, CENPO, CES3, CFAP45, CGA, CHCT1, CHRNB2, CLEC14A, CLIP3, COMT, COX7A1, CPLANE2, CPZ, CRB3, CRIP3, CRX, CSDC2, CSF1, CSK, CSPG4, CTDSP1, CTNNAL1, CYP2S1, DBNDD2, DCANP1, DCDC2B, DDIT4, DDX18, DDX60L, DENND2B, DEPDC1B, DMRTC2, DNAJC4, DNAJC9, DOK7, E2F8, EGFLAM, ELN, ELOVL7, EMX1, ENAH, ERCC6, ERI2, ESF1, EXO1, FAM3C, FAM76A, FANCD2, FBXL14, FBXL15, FCER2, FCRL3, FEN1, FEZ2, FGD1, FKBP1B, FLNB, GATB, GDPD5, GFM2, GFPT1, GINS4, GJA5, GJD3, GLIPR1, GNG3, GNL1, GNS, GOLGA3, GOT1, GPR151, GPR20, GPX1, GRK6, HAND1, HAPSTR1, HAVCR1, HCRTR1, HEATR6, HELLS, HELZ, HLA-DRB1, HOOK2, HOXB6, HOXD3, HS2ST1, HS3ST1, HSPA8, HSPH1, HTR1B, HUS1, HYAL2, HYCC2, IFI6, IKZF4, IL10RA, IL4R, ING3, INKA1, INSM2, INTS6L, INTS7, IRF7, ISOC2, ITGAD, ITM2C, KANSL3, KCNG4, KCNJ10, KCNT1, KDELR3, KIAA0753, KIAA1671, KLKB1, KRTAP26-1, LAMA4, LCK, LGALS3, LIM2, LIN28B, LMF1, LRIF1, LRP3, LRP5, LRRC14, LRRC32, LRRC75A, LRTM1, LTB, LTBP2, LTN1, LYPLA2, LZTS2, MAML2, MAP1LC3A, MAPK14, MAPK3, MARCHF9, MARCKSL1, MBNL3, MCCC2, MCFD2, MCM10, MCM8, MED1, MEPE, MOB1A, MPHOSPH9, MPZL1, MRPS7, MSH3, MT-ND2, MT4, MTMR2, MTO1, MYLIP, NAB2, NANOS1, NATD1, NCAPG, NECTIN3, NEDD1, NFIX, NMNAT1, NOTCH1, NPC1, NPDC1, NPHP1, NR0B2, NREP, NRP2, NSUN6, NUDT15, NUDT22, NUF2, NXN, ORAI1, ORC2, OSBPL10, OTUB1, OXT, PACC1, PAFAH1B3, PALB2, PALLD, PCBP4, PCNA, PCNX2, PCSK1N, PCYT1A, PDCD2, PDE6H, PEA15, PECAM1, PELI1, PFN2, PGLS, PGS1, PHOX2A, PIKFYVE, PITRM1, PITX3, PJA1, PNN, PPP1R35, PPP4C, PRCP, PRDM16, PRICKLE2, PROCR, PRSS50, PSMB9, PSMC3IP, PTCD3, PTOV1, PXMP4, PYGL, QPRT, R3HDM4, RAB2B, RAD51B, RAVER1, RBBP6, RBM41, RECQL5, RFC3, RGS22, RHEBL1, RNF167, RNF20, RO60, RPL3L, RPS6KB2, RPUSD3, RRM1, S100A12, S100P, SAC3D1, SAMD14, SCN4A, SEC61A1, SEMA3F, SEPTIN3, SERPINI1, SFPQ, SGK1, SGO2, SGTA, SHCBP1, SHMT1, SKA3, SLAIN2, SLAMF7, SLC20A2, SLC22A13, SLC25A17, SLC25A47, SLC33A2, SMAD6, SMAD9, SMARCAD1, SMC2, SMYD3, SNRNP27, SNX13, SOWAHD, SOX6, SPATS2L, SPEN, SPNS2, SPX, SQLE, SRR, STAP1, STX11, SURF6, TAGLN2, TAPBPL, TBC1D30, TESC, TFF3, TGFB1, THADA, TLDC2, TLE1, TLK1, TM7SF2, TMC6, TMEM119, TMEM131, TMEM145, TMEM179B, TMEM202, TMEM52, TMEM59L, TOM1, TOPBP1, TOR4A, TP53, TP53INP2, TPGS1, TPM1, TPPP, TPX2, TRAF4, TRAPPC5, TREM2, TRIM2, TRIM47, TSLIG3A, TSPAN1, TSPAN32, TSPO, TST, TTC21A, UBP1, UBXN2B, UCP2, UEVLD, UIMC1, USH1G, USP18, VLDLR, WARS2, WDHD1, WNT3, YDJC, ZC3H13, ZFP36L2, ZFP57, ZMIZ1, ZMIZ2, ZNF436, ZNF771
